Source: Rummagene, which extracts columns of genes from supplementary tables. Genes are given as human symbols even where the study used another organism, and not in the table's order.

Genes (30): CXCL8, AIRE, BCL6, RUNX1, MAPK1, CCL19, IL33R, MALT1, DUSP4, TNFAIP3, PSMD7, IL4R, LILRB2, IL20, IL6, NFKBIA, CD14, IL1RN, IKZF3, HAVCR2, IRGM, TIRAP, LTB4R, LGALS3, ETS1, IL23A, CTSS, SLC2A1, CLEC4A, ICAM1
Column: 12864_2021_Article_8218.nxml--Gene_symbol
Caption: CI1698 or CI112**3**  Commonly altered genes in HCE cells (cell line and primary) by CI1698 and CI1123TNFAIP3ETS1SLC2A1RUNX1ICAM1LGALS3IKZF3LILRB2

Genes (8): ETS1, TNFAIP3, LILRB2, LGALS3, ICAM1, IKZF3, RUNX1, SLC2A1
Column: 12864_2021_Article_8218.nxml--Genes
Caption: CI1698 or CI112**3**  Commonly altered genes in HCE cells (cell line and primary) by CI1698 and CI1123TNFAIP3ETS1SLC2A1RUNX1ICAM1LGALS3IKZF3LILRB2

Genes (556): IL3, C8A, BAX, DPP4, MASP2, TNF, ELP1, TP53, KLRF1, C1R, CD81, MAP4K2, CFB, GP1BB, C3, POLR1G, PSMD7, LILRA2, CCL26, TNFRSF14, STAT5B, C7, ICAM4, ICOSLG, SELPLG, FKBP5, NFKBIZ, LILRB3, MME, CCL13, IL13, IL20, CD28, CD9, TNFRSF4, PTPN6, TGFB1, CD209, MYD88, GZMA, LILRA1, BCL10, SLC2A1, CCL7, CASP3, ATG10, IL7R, IFNL1, NFATC1, RELA, CCL5, CFD, C1S, TRAF5, ITGAL, ICAM5, IL17B, KLRK1, ITGAX, CTNNB1, XCR1, BID, IGF2R, IL36R, IL5, NCF4, IL1RAP, CCL3, TRAF2, IDO1, IL22RA2, MBL2, CXCR3, SRC, SERPING1, KLRG1, LILRB5, CXCR2, CD2, LILRA6, IL1R1, HLA-DPB1, C1QA, LCP2, GNLY, IL2, CD53, AIRE, BATF3, IFNL2, IRAK1, CXCL8, B3GAT1, CD70, PLAU, IL18, CFP, ETS1, CD8B, CD36, KLRD1, IKZF1, SLAMF7, CTSS, TNFSF15, SELL, IL16, FADD, CD27, UBE2L3, SOCS1, PTK2, FOXP3, IL12A, IFNB1, HFE, C1QB, KLRC2, CD59, TNFRSF1B, IL17A, IL27, IL2RG, PRDM1, MR1, CD244, TNFRSF8, TLR1, BCL3, FCGR2A, TIGIT, PDGFRB, GBP1, IKBKG, HLA-DRB3, CD40LG, IL2RA, IFIH1, EOMES, CD5, CCL20, PSMB5, FYN, CLEC7A, IL2RB, LILRB4, LITAF, FCGR2B, CD83, TAPBP, ABL1, CCR10, RAF1, HLA-DPA1, IL4R, SOCS3, CARD9, CD276, IRAK2, MALT1, BCL2, TLR7, IL6, CMKLR1, MIF, TGFBI, ITGA2B, ATG16L1, GATA3, TFRC, PYCARD, PSMB7, NOD2, ILF3, LY96, SPP1, CDH5, TRAF3, CD79B, IL19, CD14, MAPK11, CEACAM8, CD22, RTRAF, BCL2L11, CISH, CIITA, CASP2, CCL11, RELB, RAG2, IL18R1, CCR5, EGR1, CCL4, LILRA3, IL15, IFNAR2, IL7, MCL1, PTAFR, IL11RA, KIR3DL2, CSF2RB, TIRAP, PSMC2, MRC1, TNFSF8, KLRC4, TNFRSF11A, LILRA5, TNFSF13B, IL21R, BST2, GZMK, CD164, MSR1, CD160, TLR4, BTLA, CLEC4A, CFH, PPARG, CTSC, IL1A, IFNG, CSF1R, VTN, CXCL11, ITGA4, KCNJ2, CXCR1, C8G, CCND3, CSF2, HLA-DMA, VCAM1, CD82, PPBP, PRF1, TLR5, IRF1, TBX21, DEFB1, S1PR1, CUL9, SYK, TLR2, C4BPA, PDGFB, LTB4R, LAIR1, MARCO, TNFRSF10C, PTGER4, CCR1, RAG1, SKI, CD80, CXCR6, CD8A, STAT4, JAK3, KLRC3, STING1, CR1, FN1, CXCL1, IRF4, ARHGDIB, IRGM, CD1D, ABCB1, HAMP, MS4A1, S100A9, PLAAT4, BST1, CEBPB, ZBTB16, CCR8, C2, NCAM1, NFKBIA, MUC1, ENTPD1, CAMP, CR2, ATM, KLRB1, IL21, ITGA5, CXCL9, IL6ST, CASP8, ZAP70, NFKB1, CX3CL1, HLA-DOB, RORC, EGR2, MAF, ITGA6, HLA-DQB1, BTK, LIF, IL32, PTPN2, APP, IL33R, C8B, IL6R, CD1A, TCF7, CEACAM6, CHUK, CXCR4, HLA-DMB, S100A8, ITGB2, ITGAE, PECAM1, IKZF2, PDCD1, SLAMF1, DEFB103A, MAP4K1, NCR1, CYBB, CD3D, ICAM1, CCL23, CXCL10, IL1R2, IL18RAP, CD6, TNFSF4, ATG5, CXCL2, TNFSF10, DEFB4A, LGALS3, CD34, TGFBR2, IL1B, CCR7, CD96, CSF3R, CCR6, HAVCR2, PDCD2, IL13RA1, ATG12, CD3E, JAK2, TBK1, TNFSF12, SELE, NFIL3, IL26, ARG2, STAT6, IKBKB, CCRL2, CTSG, ITGB1, IKBKE, CCL18, STAT2, CD247, ICAM3, BATF, LCK, MAPK1, LTA, GPI, STAT3, ICAM2, CCR2, HLA-DQA1, IL22, IL23R, TOLLIP, MX1, CEACAM1, ITGAM, CD7, IL12B, IL23A, IL4, HRAS, CCL24, TAP2, FCGRT, LAMP3, NT5E, PSMB9, LILRB2, ZEB1, IFIT2, PTGS2, TNFRSF13C, IRF8, LTF, SIGIRR, TLR3, NFATC3, CD58, JAK1, PLAUR, THY1, LILRB1, IFITM1, SH2D1A, CCL19, CXCL13, IRAK3, MAPK14, TNFAIP6, SLAMF6, GPR183, CD4, ICOS, GZMB, TGFBR1, PTPN22, KIT, AHR, PDCD1LG2, C1QBP, CASP10, CCL16, LILRA4, TRAF1, IL12RB1, ADA, TNFAIP3, POU2F2, CD44, NOTCH1, TCF4, CD74, ATG7, C5, IFI16, SMAD3, GBP5, CSF1, KLRF2, CD79A, IRF7, KLRG2, IKZF3, FCAR, TNFRSF17, KIR3DL1, CLU, PSMB10, CCL15, IFNGR1, MASP1, IFNA2, KIR3DL3, PIGR, CD19, CCL8, IL17F, NOTCH2, CCL22, BCL6, CRADD, PML, FAS, CD48, NOS2, MAP4K4, NFKB2, TRAF4, MAPKAPK2, CD86, EBI3, SMAD5, TLR8, TAGAP, NLRP3, IL10, GFI1, NOD1, CFI, CD55, LAG3, ITLN1, RUNX1, CASP1, TAP1, IFI35, C9, XCL1, CD274, BCAP31, TLR9, TYK2, PSMB8, MBP, CD163, DUSP4, IL10RA, HLA-DRA, IFNAR1, ITLN2, PRKCD, TNFRSF9, IL1RN, CCL2, DEFB103B, TAL1, TRAF6, LTB4R2, PLA2G2E, IRAK4, STAT5A, FCER1A, CXCL12, NFATC2, BLNK, FCER1G, CD40, CD24, CLEC4E, XBP1, CDKN1A, ARG1, IRF3, CLEC5A, TNFRSF13B, KLRC1, CX3CR1, IRF5, HLA-C, C6, CD99, CLEC6A, IL9, PAX5, AICDA, EDNRB, HLA-DRB1, CD46, LTBR, B2M, PLA2G2A, TNFSF11, LEF1, STAT1, TICAM1
Column: 12864_2021_8218_MOESM2_ESM.xlsx-Sheet1-Genes
Caption: RNA integrity was determined using a **2**  Additional file 2: Table S2. RNA transcript data for 595 genes profiled using NanoString’s Immunological Panel for primary HCE cells infected with clinical isolates of A. flavus

Genes (25): RUNX1, NOTCH2, CSF2, IL3, LY96, TNFAIP3, LILRA5, IL19, ICAM1, PLAUR, LILRB2, ETS1, POLR1G, CDH5, JAK1, FN1, IKZF3, SLAMF7, NT5E, SLC2A1, C9, ITGA2B, LTB4R2, NCAM1, NFIL3
Column: 12864_2021_8218_MOESM3_ESM.xlsx-Sheet1-Unnamed_0
Caption: genes of RCB2280 cells and primary cells in response to A. flavus infection (Fig. **3**)  Additional file 3: Table S3. Differentially expressed genes of RCB2280 cells and primary HCE cells infected with A. flavus CI1698 and CI1123

Genes (20): IL23A, PSMD7, IL6, NFKBIA, DUSP4, SLC2A1, TIRAP, CTSS, IL1RN, IKZF3, ICAM1, CD14, CXCL8, TNFAIP3, AIRE, IL4R, HAVCR2, RUNX1, ETS1, MALT1
Column: 12864_2021_8218_MOESM3_ESM.xlsx-Sheet1-Unnamed_5

Genes (12): JAK3, KLRC3, HLA-DMA, CD6, LGALS3, IL23R, PLAUR, TICAM1, ETS1, LILRA4, XCR1, CD5
Column: 12864_2021_8218_MOESM3_ESM.xlsx-Sheet1-Unnamed_10

Genes (10): IL33R, LGALS3, MAPK1, BCL6, CCL19, CLEC4A, IRGM, LTB4R, LILRB2, IL20
Column: 12864_2021_8218_MOESM3_ESM.xlsx-Sheet1-Unnamed_15

Genes (557): CCL18, MASP1, CSF1R, CD6, IL2RG, TRAF5, CASP2, C5, IL7R, DPP4, CD1D, CUL9, TNFRSF14, CMKLR1, CX3CR1, PRDM1, GATA3, NFKBIA, CD44, IL18RAP, LAG3, SLAMF7, IL19, CD46, XCL1, CXCL11, CD34, CXCR4, CASP1, BCL2, TNFSF8, CXCR2, SLAMF6, PLAU, CXCR6, CHUK, ABL1, CCL11, KIT, CARD9, TGFB1, CCR8, IL16, CXCR1, CCL2, CCR2, IRF1, IFNG, CCR1, MAP4K4, CD19, TRAF1, ETS1, LY96, NLRP3, CD40, TLR1, HAMP, CCR10, CCND3, CEBPB, BST1, ICOSLG, XBP1, KLRC1, ATG5, IL18, MYD88, IRF4, HLA-DPA1, TNFSF10, CCL26, FADD, C2, IL32, BCL6, PTPN6, CYBB, LGALS3, IRF3, KCNJ2, CXCL10, ITGB2, TNFRSF13B, CD83, TGFBR1, HLA-DQA1, CDKN1A, MME, C4BPA, HLA-DRB3, PSMB8, TICAM1, CDH5, ATG10, IFNB1, IFNL2, TRAF4, APP, TYK2, CCL13, MRC1, TRAF3, CLEC5A, STAT5A, HLA-B, SELL, KLRG2, HAVCR2, EOMES, CSF3R, IFNGR1, IDO1, LILRA1, ITLN1, IL12RB1, IFITM1, GZMA, ITGA6, PTPN2, CCL5, BATF, PTAFR, ARHGDIB, IL2, CXCL12, CCL23, IFNAR1, DEFB103B, IRAK1, PSMC2, CTSG, LILRB2, TAPBP, PDCD2, CCR6, FCER1A, MR1, IL7, CFP, CD274, FCAR, EGR2, ATG7, BAX, CSF2, HLA-C, LILRA3, ITGB1, CX3CL1, HFE, IL2RA, XCR1, RAG2, RUNX1, CD247, IL6ST, IL23R, TNFAIP6, IL6, GP1BB, THY1, C3, IKBKE, TNFRSF4, CCL16, CCR5, IKBKB, IL23A, JAK2, DUSP4, GBP1, CD9, CXCL1, GBP5, IL1R1, NCAM1, LAMP3, BTK, GFI1, CD81, SELPLG, IRAK3, DEFB4A, ADA, CD82, HLA-DMB, IKZF1, LILRB3, SMAD5, PPBP, CXCL9, HLA-DMA, TBX21, MAPKAPK2, CXCL2, CR2, STAT4, CCL24, NFIL3, IL4, CEACAM1, RELB, BCL3, IL1RAP, CD86, KLRC3, FN1, LEF1, ENTPD1, CD163, HLA-DPB1, FCER1G, NFATC2, S100A9, CD28, IL36R, STAT2, IL18R1, PECAM1, CD70, PSMB9, IL21R, IRAK4, MAP4K2, ARG2, IL5, IL1R2, JAK3, LTB4R, DEFB103A, CSF1, CXCR3, KIR3DL1, IL26, MALT1, POLR1G, FAS, CD164, IRF8, STAT1, CTNNB1, CD96, SPP1, SLC2A1, CLEC7A, TNFRSF8, ICAM4, ATG12, CD244, PPARG, GPI, MASP2, CXCL13, UBE2L3, B3GAT1, PDGFB, HLA-DRB1, IL17A, FCGR2A, ABCB1, RAG1, KLRB1, STAT5B, LTBR, PRKCD, CD3E, IL12B, ZAP70, BCL10, EGR1, ITGAE, TNFRSF10C, SOCS3, NOS2, CD53, TAP1, CD99, LILRB4, LIF, NOTCH1, CFB, PML, LILRA6, STAT6, IL1RN, CD55, ICAM3, ATM, EBI3, TGFBR2, LILRA5, IL6R, IL1A, CCL8, IFI35, PDCD1LG2, VTN, VCAM1, CRADD, DEFB1, MARCO, IL15, C8B, KLRC2, TNFRSF9, GPR183, PTK2, PSMB10, CFI, CD7, CD209, RORC, IL2RB, IL10, CISH, C1R, IFI16, EDNRB, IRGM, CLU, TNFSF4, CEACAM8, CASP3, AIRE, CD59, LILRB5, PSMD7, LTB4R2, ITGA4, IFNL1, MAP4K1, IKBKG, RELA, LCP2, SLAMF1, TIRAP, C8A, MUC1, IL11RA, ITGAX, POU2F2, ITGAM, RTRAF, PAX5, LITAF, SELE, IFNA2, IFNAR2, CD79B, BTLA, FKBP5, SKI, NFATC3, TLR5, NOD2, GZMK, KIR3DL2, ARG1, PYCARD, MSR1, CCL3, LAIR1, TLR8, KLRF1, MBP, TNFSF12, PRF1, TNFSF11, S100A8, CD27, CTSS, C7, CD36, CEACAM6, PIGR, TLR3, IFIH1, TLR7, STAT3, IL3, C1QB, IRF7, PTGS2, C8G, MAPK14, IRAK2, CR1, LTA, CTSC, SOCS1, CLEC4A, FYN, CLEC6A, TLR9, FOXP3, CD2, PLA2G2E, TCF7, CD1A, ZEB1, CD80, TBK1, CCL4, LCK, MAPK1, MS4A1, C1S, TAP2, CCL19, CD58, CD276, C1QA, TGFBI, CD22, ITGA5, NT5E, CSF2RB, MAF, NFATC1, C1QBP, LTF, PDCD1, CD48, CCL22, CLEC4E, IL9, MAPK11, SH2D1A, CASP10, LILRB1, TNFRSF17, BCAP31, MBL2, AHR, PLA2G2A, TNFSF13B, IL17B, IL4R, CD5, CD8A, KIR3DL3, IKZF3, ICAM5, KLRD1, CD4, PTPN22, SMAD3, IL12A, NOD1, PTGER4, IRF5, ZBTB16, IL22, CCR7, IL13, CCL20, CCRL2, CD8B, CD14, MCL1, CD160, PLAAT4, MX1, TAGAP, TNF, ILF3, BLNK, IL13RA1, STING1, PSMB7, NCR1, IL1B, KLRC4, CFH, TOLLIP, SYK, LILRA4, CD3D, B2M, ELP1, TP53, IFIT2, CD79A, IL17F, TRAF6, BATF3, S1PR1, ITGAL, TNFRSF1B, KLRG1, MIF, FCGR2B, NFKBIZ, TCF4, CD40LG, CASP8, CD74, IL20, SERPING1, BST2, IL21, IL27, CAMP, BID, JAK1, CD24, PDGFRB, KLRK1, NCF4, ITGA2B, TNFSF15, KLRF2, HLA-DOB, TFRC, TNFRSF13C, CCL15, PSMB5, ITLN2, NFKB2, C6, HLA-DRA, IGF2R, TNFRSF11A, TIGIT, TLR2, FCGRT, NOTCH2, IKZF2, ICAM1, TRAF2, CXCL8, TLR4, SIGIRR, AICDA, NFKB1, IL33R, ICOS, CIITA, ICAM2, PLAUR, ATG16L1, HRAS, TNFAIP3, TAL1, RAF1, IL22RA2, C9, SRC, GZMB, CFD, CCL7, HLA-DQB1, IL10RA, BCL2L11, LILRA2, GNLY
Column: 12864_2021_8218_MOESM1_ESM.xlsx-Sheet1-Genes
Caption: RNA integrity was determined using a 2**1**  Additional file 1: Table S1. RNA transcript data for 595 genes profiled using NanoString’s Immunological Panel for RCB2280 cells infected with clinical isolates of A. flavus

Paper: PMC8728928
